Paper: PMC13712363
Gene lists read by software from the paper's tables and supplementary files (Rummagene). Names were converted to human gene symbols, whatever the organism studied; row order is not kept.

Column: mmc2.pdf-0-Protein_name
Genes (33): RPN1, IRS4, UPF1, DDX17, SMC4, TRIM28, XPO1, MATR3, DHX9, AIFM1, COPB1, STRBP, PHGDH, SMC3, PRMT6, CSE1L, CDC42BPB, ARCN1, ILF3, EEF2, COPB2, PABPN1, PARP1, STIP1, HNRNPU, KIF11, LMNB1, COPA, DDB1, DHX30, SMC2, HNRNPM, HSPA9

Column: mmc2.pdf-1-MOV10
Genes (31): SF3B1, NUP93, KPNB1, PABPC4, PSMD2, DDX1, TKT, RPN2, UBR5, UBA1, LMNB2, SMC1A, EMD, NONO, DCTN1, SF3B3, EXOC3, DDX21, P4HA1, CMC2, ADAR, DDX3X, ZW10, SFXN1, EEF1A1, GANAB, PABPC1, DDX5, XRCC6, XRCC5, P4HB

Column: mmc2.pdf-2-CHD1L
Genes (29): LDHA, SF3B2, CKAP4, ACSL3, VCL, SUN2, MCM7, EXOC1, SFPQ, DHX15, STK38, HADHA, FKBP4, ZFR, CDK1, HNRNPK, CDC5L, IPO5, RTCB, FAF2, TFRC, PPP6R3, ANXA6, PSMD3, HLTF, ILF2, RBM14, MCM4, CLINT1

Column: mmc2.pdf-3-EXOC7
Genes (29): PDIA3, SPAG1, PGAM5, GTF2I, RBM39, CMC1, HOOK1, MCM6, ABCE1, HK1, NOMO2, PDIA4, ACLY, NOMO3, SND1, ALDH18A1, CCT6A, RBM10, LDHB, ACTN4, XPOT, PSMD1, PGAM1, MCM3, ABCF2, IRAK1, EEF1G, COPE, NCLN

Column: mmc2.pdf-4-MTREX
Genes (31): LBR, IFT81, RACK1, SLC25A10, HAX1, RBM26, STAU2, HYOU1, SAMM50, AQR, PRKRA, UQCRC2, LMNA, NOP14, POLR2B, XAB2, PRKDC, EXOC4, PRORP, STAT1, ATXN10, UMPS, IPO9, PDIA6, NASP, PRPF19, KHSRP, EFHD2, LETM1, RBM25, AGK

Column: mmc2.pdf-5-SCFD1
Genes (31): SF3A1, PRDX6, HNRNPL, BTAF1, ANXA5, ALDOA, DDX20, PLOD1, KDM1A, CDC7, PRPF31, IPO7, DPM1, SSRP1, IPO8, HK2, ESYT2, CBS, COPG1, PNPT1, FUBP3, RRM1, TRAP1, OTUD4, ELP1, EIF3L, SYK, COPG2, SFXN4, NOC4L, MCM2

Column: mmc2.pdf-6-ATPG
Genes (32): HOOK3, PYGL, STAU1, CCAR2, PLOD2, MSH2, HCFC1, KIF5B, AKAP8, ABCB7, ARAF, SPART, GNL3, HAUS3, U2AF2, OGT, TRPS1, MTCH2, CUL4B, PALD1, ANXA2, TELO2, G6PD, COG2, P4HA2, DLD, FANCI, HNRNPR, CDC73, COQ8A, XRN2, CAND1

Column: mmc2.pdf-8-CY1
Genes (35): MAP4, MTCH1, TAB1, PUM1, DDOST, PKP2, EIF3B, PIK3R2, RHOT2, SDHA, ESS2, KTN1, VAC14, SNX4, NAMPT, HACD3, NUP54, CPT1A, TFCP2, NFXL1, TTC27, SRRT, PCNA, EHD4, BAG6, MFN2, RAF1, INTS12, ERBIN, NCDN, PLRG1, ACAD9, SF3A3, RIOK3, EXOC2

Column: mmc2.pdf-9-IF4B
Genes (31): STT3A, SACM1L, RFC3, TUBGCP4, CPNE3, WDR6, IPO4, SLU7, VPS52, AASS, EIF3I, PIGS, RAN, DDX41, API5, SYNC, VDAC2, DDX23, PYCR2, SRPRB, AAR2, MRE11, RHOT1, CDC42EP1, HAUS1, XPO5, COG6, PRDX4, PSPC1, CARM1, PHB1

Column: mmc2.pdf-10-JIP4
Genes (36): CDK17, FKBP8, KRT8, TMX3, EIF3A, UBB, ANXA11, AMOT, ACTN1, DDX6, ELAVL1, PIGT, NOP58, UBQLN2, SPIN4, VDAC1, U2SURP, SFXN2, UBC, HELLS, SMG8, COQ8B, DSG2, SRSF7, FKBP3, NTPCR, NLRX1, COG8, IFT74, RGS11, MTA2, MLF2, MASTL, PPP5C, SLC25A15, CDC45

Column: mmc2.pdf-11-BYST
Genes (29): GPD2, SNW1, SMG7, SUGP2, ABCD2, PHF6, AKT1, DDX42, UBE3C, EXOC5, HAUS5, CDC40, SAAL1, FUS, MCM5, EWSR1, ADNP, SKIC8, ABCD3, CHTOP, SF3A2, RBM12, MTA1, CPNE1, COG5, DSC1, CUL2, OAT, OXA1L

Column: mmc2.pdf-12-SE1L1
Genes (31): STIM1, SBDS, EMC1, SRP68, MOXD1, NOP56, CPSF3, FLNA, SCFD2, BZW1, GSTO1, PELO, ALDH2, RCC2, DSG1, MCU, GGT7, PDCD4, NSF, PANK4, SRSF1, DIS3, LMAN1, FSCN1, ODR4, ENAH, NKRF, NOP2, MAPKAP1, RO60, NELFB

Column: mmc2.pdf-13-YTDC1
Genes (33): UCK2, ACSL4, PLBD2, PDP1, RBBP7, ELMO2, TIMM29, TXNRD1, RCN2, SPCS2, AHCY, TMTC3, GPRASP2, AFP, VDAC3, HDHD5, DVL2, PPT1, HACL2, SLC25A32, HNRNPD, CLPB, CEP43, PRPS1, CNOT9, ALG13, SCAF4, GRHPR, DCAF8, NR3C1, HDAC1, PPP2R1A, SEC63

Column: mmc2.pdf-14-NCBP1
Genes (33): CCDC88A, PALS2, G3BP1, BRAT1, VPS53, SLC25A6, APBB1, PTCD3, DNM2, CPSF2, CPVL, HEXB, RRP12, RADX, FDPS, TTC19, CBR1, PCBP1, PELP1, JAK1, SP1, CPSF1, CAPZB, THOC3, TAF5L, LTV1, FAS, ZNF3, ERF, PHKG2, ERP29, PCBP2, MAP1B

Column: mmc2.pdf-15-PSMD4
Genes (38): P3H1, TOMM34, VPS35, AMY1A, U2AF1, TRA2A, MFAP1, MCCC2, PDPR, SRP72, AMY1B, COX15, ALYREF, NDUFAF1, HARS1, IFT56, CPSF6, IPO11, OTUB1, AMY1C, PGK1, ERO1A, SMU1, TSHZ3, PPP6R1, DDX28, PISD, DCP1A, FBXO7, UTP6, MTX1, SYAP1, PSME3, NSUN2, PBDC1, POSTN, AAAS, EMC2

Column: mmc2.pdf-17-DCAF7
Genes (32): AUP1, PGM3, ETFB, UTP15, TXLNA, FOXK1, GNAS, PUS7, TTC7B, VPS51, CNOT3, MATK, CLGN, SNX2, SMG9, GRIK4, ZNF24, NUDT5, ACBD3, ABCF3, ARF4, RMDN3, TCF12, FBLN1, TAMM41, NIT2, TPP1, AIMP1, FHL1, LAS1L, AMFR, STRN3

Column: mmc2.pdf-19-H12
Genes (29): DHCR7, PPM1B, AHSG, TMED1, TPM4, AIMP2, TYRP1, ARMC6, WDR77, GGCX, DKC1, ITIH2, FOXP1, STK3, LARP4, HDAC2, MGST3, CDK12, ECI1, SCO2, LMF2, PJA1, CDK4, NUP88, CDK2, VAPA, TBL1X, PTS, TPM3

Column: mmc2.pdf-20-NUBP2
Genes (29): FOXP4, NUP62, LARP7, PGP, CCNT1, SPRTN, CSN2, SNRPA, GRSF1, DNM1L, PTPRF, NPTN, BUB3, SCD, PAN3, SUPV3L1, UFL1, DHX16, GLMN, ETV3, KRI1, ACOT8, CRTC2, CLN6, DCTN2, STX17, DCTN4, SARNP, KPRP

Column: mmc2.pdf-21-EI2BG
Genes (40): PPM1F, WDR26, MFN1, COPS6, AP5Z1, COIL, RAB32, MEPCE, SLC30A9, UBA6, STUB1, EEPD1, KEAP1, TFG, CUL3, MTMR1, MMP15, TBCE, PSMD8, OPA1, NRBP1, NEFM, EXOC8, CSTF2, FAF1, POP1, HIP1R, TAF6L, SURF4, CWF19L1, ARL1, DBNL, ELP3, AGPS, STAT3, MGAT2, ACOT9, IFRD1, YLPM1, RUFY1

Column: mmc2.pdf-22-RIPK1
Genes (35): ZBED4, LEMD2, RBM28, NAA15, RRP1B, AP2A2, GPN2, CDIPT, USO1, ZNF146, LIMS1, SLC1A4, P3H3, TOP1, HSPB1, PUM2, CTU2, LGMN, RALY, PTGES2, DDX50, MLST8, HUWE1, PATZ1, RBBP4, TBX3, GATA4, ARF1, TBK1, ECH1, BZW2, MTAP, FTO, ARF3, PPP4C

Column: mmc2.pdf-23-FOXC1
Genes (36): SLC25A30, CCNB2, TKFC, GALK1, ATG9A, PPM1E, RUSC1, XRCC3, RPA2, ORC5, MT-CO2, NAT10, RCOR1, SMG5, GCN1, CLIC1, GLYR1, HSD17B10, CASC3, CDK9, PKP4, PPIL4, MPC2, ESF1, MCUB, JPH1, DSC3, HDX, GCFC2, LRRC1, GTSE1, HSDL1, EEF1B2, EIF3F, RAB28, GPAA1

Column: mmc2.pdf-24-PUR8
Genes (35): WDR11, EI24, GPN3, AURKB, ARPC2, SEC13, INTS7, GATB, GCAT, OXSR1, DGKE, NDC1, TRUB2, TTI2, SRSF5, PPIE, DCUN1D5, PRMT1, TMED5, MAGT1, BAG2, PRPF3, YIF1B, IDH3B, ELF2, RBM7, HBS1L, CNOT8, GRWD1, CALD1, COX20, SBSN, VPS50, EDC3, RING1

Column: mmc2.pdf-25-FAKD3
Genes (33): DDX52, CIAO1, SYF2, PEX16, TPD52L2, TOP2A, EPB41, HPRT1, VPS45, BPNT1, FKBP5, IQCB1, ACSL1, RBM5, HM13, TRMT1, ZBED5, YBEY, TRAF2, UBAC2, TDRKH, BRCC3, NOC2L, TGS1, RABL3, DHX36, RLIM, TSR1, ADD1, STT3B, GFM1, UCHL5, GET4

Column: mmc2.pdf-27-YETS2
Genes (32): ISOC1, OSGEP, CCNB1, PJA2, ZBTB3, CDC23, RAP1GDS1, TBCB, SRSF4, XRCC1, WBP11, POLR2C, CRTC3, PRCC, VAPB, NEK6, RTN4, DEGS1, SNX1, NUCB2, CDS2, CTSA, NMT1, RFC2, NEK9, GNPAT, ABCF1, PIGR, MICOS13, MED27, TRMT1L, UBXN7

Column: mmc2.pdf-28-MTFP1
Genes (37): QTRT2, UTP4, COASY, ENPP1, STRAP, SGK3, SPNS1, TSFM, SLIRP, MKRN2, TRMT6, TMED4, DMAC2, QSOX2, CTU1, ASH2L, CAMLG, RINT1, H1-10, ANAPC5, UAP1, ATG13, SYMPK, SAMD1, POLR3C, GMDS, SCD5, MECOM, ELP2, KIF2C, BCAS2, PAF1, DCD, MUTYH, ADPGK, P3H4, EMSY

Column: mmc2.pdf-29-EF1D
Genes (33): EIF3E, ILK, CWF19L2, FOXK2, NID1, RAD50, NVL, GLOD4, NME2, POLDIP3, ZC3HC1, ITGAM, NAF1, WLS, PMS1, NME1, MLEC, NPM1, STX5, MARK3, RPAP2, WDR5, NELFA, BCCIP, ALG6, MTO1, PON2, CPSF4, MTX3, ECPAS, SELENOI, IDH3G, ITGAL

Column: mmc2.pdf-30-EXOS2
Genes (36): RPP30, GOPC, PTCD2, CUL1, TBCD, KDM2B, BORA, ADAM9, IDE, RPL14, FIZ1, RBM4, PSD3, TIPRL, TCF25, PWP1, WDR76, FRG1, KIFBP, DDX27, RUFY2, RMND1, GPHRA, MCAT, ALCAM, NUP50, MADD, EXOC6, CHUK, TP73, CTR9, EDEM3, GPHRB, NUFIP2, TLK2, NT5C3A

Column: mmc2.pdf-31-ECHB
Genes (31): ORC4, RBM23, INTS11, TXLNG, CSTF3, HAT1, SLC37A4, PRPS2, ALDOC, B3GALT4, CCDC6, AATF, ZNF76, PAK1, NUF2, POLR3E, AP2A1, AP1B1, TADA3, SUMF2, CADM1, ERCC2, AMPD2, AP2B1, ZNG1A, KIFAP3, PLEC, RDH10, PPP1R3A, TBL1Y, BRD2

Column: mmc2.pdf-32-PYGB
Genes (34): PCSK6, EBP, CARF, MEMO1, PEPD, GFPT1, TENT4B, BCAS3, G3BP2, NAA10, HAUS7, NEDD1, ZNF35, ALG2, CALU, CDK18, SORBS3, QKI, PDS5A, FXR2, NOLC1, LEF1, SART3, ATF7, YIPF5, SLC30A7, SP3, SRP54, RAB35, PRDX2, PRDX1, NUP43, ZFPM1, MSI2

Column: mmc2.pdf-33-PP6R2
Genes (34): CELF1, DENR, TOM1, NUP58, WDR45, ATG5, CKAP2, CCNK, VRK2, CDC27, CNIH4, CPT2, AAK1, ATXN2, SETD2, NR2C2, PPP1R12A, LYN, SMTN, SIN3A, EXT2, FMR1, GPKOW, DDX46, NAV1, ORC3, PPIL2, YIF1A, WDR1, OGG1, THRB, DDX55, MDM4, BLMH

Column: mmc2.pdf-34-PI4KA
Genes (32): DERL2, LRCH2, RFC1, RDH11, LIMD1, PSMF1, IDI1, WDR13, PVR, RRP8, NSDHL, PDK1, SURF1, EIF3H, AP1G1, IMPA1, NOP53, SKIC2, SUN1, DTWD1, FANCG, CYBC1, HAUS2, PDXK, RER1, EYA4, SCPEP1, APEH, CNTLN, DUS3L, SYNRG, COG7

Column: mmc2.pdf-35-1-Mar
Genes (31): ADH5, CNOT7, NOP9, DERL1, TSPO, UBE4A, DTWD2, VEZF1, FBXL4, RIOK1, AIP, UBAP2, SUPT5H, PSMG2, PLPP6, CD2AP, TP53RK, CHAF1A, EGFR, OS9, CLPX, RNF25, FXR1, PPAN, IGLL1, SPTBN1, THOC6, EYA3, DECR1, FARP2, GGH

Column: mmc2.pdf-36-FOXG1
Genes (38): ITIH3, SRPK2, SRPK1, FEM1B, DECR2, RRN3, LUZP1, CHERP, CBX2, HEY2, CCNA2, GNE, SUFU, ORC2, DCAF5, DDAH1, RNF40, PDCD6, RCL1, DNAAF2, MBOAT7, TCAF1, AAMP, AP1G2, HLA-B, TTF2, PTK7, MICU1, HBB, UBXN4, NUBP1, PGM1, STX10, HBD, RBBP5, CD276, NEMP1, LMO7

Column: mmc2.pdf-37-S2552
Genes (32): RBM15, EFR3A, MAP2, CNNM3, RAC3, PIGK, STAM, HPS6, INTS9, DDX47, MAST3, DDX24, ZMPSTE24, POGZ, COG1, UQCRC1, MT-CO1, EEA1, TIMM44, RSRC2, PALS1, CERS6, TRIM5, XPO6, ASCC2, LAMP2, TTK, RIF1, ZG16B, DYM, GPAT4, ABT1
